Paper: PMC12869252 (part 10 of 12)
Gene lists read by software from the paper's tables and supplementary files (Rummagene). Names were converted to human gene symbols, whatever the organism studied; row order is not kept.

Column: mmc1.xlsx-ST8-Unnamed_844
Genes (25): VSIG2 RGMA COL5A1 KLRK1 PTPRM TPR PTGR1 PDGFRA IL1R1 SETMAR CD300A DNER GPC1 LGALS9 TNFRSF10A CDHR2 FKBPL CLEC4A IL33R CD200 PAM PTPRZ1 CD93 PBLD PRKAB1

Column: mmc1.xlsx-ST8-Unnamed_845
Genes (24): LTBP2 FSTL1 FAM171B MTUS1 PILRA IL6 MARCO ENTPD2 DLL1 LYVE1 CCDC80 EPHA2 SDC1 SNAP25 AAMDC IL18 BCHE CD300LF PBLD LEO1 STX8 ENPP7 ADA LATS1

Column: mmc1.xlsx-ST8-Unnamed_846
Genes (25): ENO3 FUOM F11R PHYKPL KIAA0319 TNFRSF21 PLAUR CLEC4D PKD1 NOTCH3 ASGR2 MTUS1 PTGR1 HSPA2 TXNRD1 FGFR2 IFNGR2 MVK CNTN4 SUOX ACY3 FOLR2 NCS1 TNFRSF10A NELL2

Column: mmc1.xlsx-ST8-Unnamed_847
Genes (25): CBLN4 BLOC1S3 ZHX2 PTPRZ1 KLF4 PDZK1 CD4 TOP2B CNTN3 GIPC2 GGT5 PRKRA CSF3 CPM GBP1 LCP1 PLXDC2 SETMAR MEGF10 TXNRD1 GRPEL1 CD22 CDHR1 MATN2 ECE1

Column: mmc1.xlsx-ST8-Unnamed_848
Genes (24): GIPC2 PLAUR MSTN GPRC5C PAG1 GGCT LCP1 CSF3 NXPH3 VEGFC TPR CALB1 LTBP2 POLR2F AGRN SERPINA5 SERPINB8 CBLN4 TNFRSF4 PLAT CRELD1 ANXA1 COL5A1 ADAMTSL4

Column: mmc1.xlsx-ST8-Unnamed_849
Genes (25): CELSR2 PVR GNPDA2 AAMDC TPK1 INPP5D GIMAP7 NADK REG1B ST6GAL1 NME3 ENG SERPINB8 CTSS OCLN DNM3 IGFBP4 ISLR2 GALNT7 SEZ6L GPRC5C NUMB LRP11 ECHDC3 NDUFA5

Column: mmc1.xlsx-ST8-Unnamed_850
Genes (25): LY96 KIAA0319 CD38 HRC ULBP2 PAG1 AGXT BTD ACY3 ICAM2 CRLF1 CHGB MB RBP7 DNM3 PCDH7 FOXJ3 CDON GPR158 SMOC2 NOS3 CTSS SLAMF8 ERMAP NEDD9

Column: mmc1.xlsx-ST8-Unnamed_851
Genes (25): CLGN LTBR GPR158 CPA1 GLIPR1 TNFSF13 MEGF10 KRT5 SLITRK2 RNF149 F2R ALDH1A1 VSIG10 DPP10 C2 PLXDC2 SBSN KHK LILRA5 SYT1 MAN1A2 PTP4A3 SERPINA5 APOM IL4R

Column: mmc1.xlsx-ST8-Unnamed_852
Genes (25): CHMP6 ICAM2 MAPK9 ALCAM SEMA4D FMNL1 TNFRSF21 ADAM22 PDGFRA SEMA4C CTSS NOTCH1 IL4R IL16 ABL1 SEMA3G SIGLEC9 HHEX ITGB5 LBR SELPLG NXPH3 LBP C3 CRHBP

Column: mmc1.xlsx-ST8-Unnamed_853
Genes (25): TPR XG ZBTB17 BAG4 ANGPTL4 NAGK SEMA6C MMP3 CD93 PTPRK ECM1 CKAP4 THY1 QDPR ITGB5 SMOC2 ENPP2 IL17RA VWF SEZ6 SDC1 TGFBR3 CD4 SSC5D VMO1

Column: mmc1.xlsx-ST8-Unnamed_854
Genes (25): CRELD1 BCL2L11 SEMA7A CSF1 CD55 SIGLEC7 CD302 DMD SORT1 PILRA VEGFC FABP4 AGT ING1 TRIAP1 AAMDC SCARF1 VWF CD36 CLGN PRSS53 MFAP5 PHYKPL GCHFR LY96

Column: mmc1.xlsx-ST8-Unnamed_855
Genes (24): ECE1 ALCAM ITGA2 SWAP70 CD109 PSIP1 LAP3 GZMA TCTN3 SNRPB2 LBR CD4 ACP5 TFRC EPS8L2 ECHDC3 MCAM GGT5 PTS SPP1 VEGFA CD6 LMNB2 HHEX

Column: mmc1.xlsx-ST8-Unnamed_856
Genes (24): BTN2A1 GFER ZBTB17 CFB BTD PLAU RAB10 GM2A CRHBP TP53I3 SLAMF6 SERPINA1 TGFB1 PXN VEGFC BCHE ZHX2 TNFRSF4 PYDC1 MDK FOXJ3 KLK7 SYT1 TGFBR1

Column: mmc1.xlsx-ST8-Unnamed_857
Genes (24): ECHDC3 ULBP2 IL1R1 PSAPL1 RBKS SORD ICAM1 KRT5 C1RL ADAMTSL4 COL3A1 SEMA6C CSF1 BCL2 L1CAM KLRK1 ADA IL10RB ADH1B PTPRS PDGFRA SYAP1 CPM SERPINA3

Column: mmc1.xlsx-ST8-Unnamed_858
Genes (24): GZMA NDUFA5 TEK CCL27 RASSF2 DPY30 SEMA4D SNX15 SPOCK1 ST6GAL1 AHNAK2 IL6 LMOD1 CDH3 TRIAP1 TLR4 C2 FOXJ3 CKAP4 BAIAP2 F10 GLIPR1 CEBPB PROC

Column: mmc1.xlsx-ST8-Unnamed_859
Genes (23): LGALS9 SUOX CBS VTI1A NELL2 IL18 APOM REG1A CD38 ADAM22 STC1 DNER PHYKPL EFNA1 ENO3 SGSH XRCC4 CLEC4A KRT5 NHLRC3 LTBP3 CLEC7A CD14

Column: mmc1.xlsx-ST8-Unnamed_860
Genes (24): WDR46 LUZP2 COL6A3 LILRA5 VSIG2 ECM1 ZHX2 TIMP2 KLF4 ALCAM BLOC1S3 SPTLC1 MAPK9 IL18 HGFAC DXO ERP44 TINAGL1 GALNT7 ERI1 FGFBP3 LMNB2 ANGPTL4 GFAP

Column: mmc1.xlsx-ST8-Unnamed_861
Genes (23): LAMA4 DMD CALB1 KLRK1 AGRN EGLN1 ALCAM CTSE CX3CL1 PDCD1LG2 NRCAM AREG C1R SORT1 LRCH4 CA12 CTHRC1 SCARF1 CDH6 ADAMTSL4 FAM20A CD7 DAG1

Column: mmc1.xlsx-ST8-Unnamed_862
Genes (23): CSF1 ENG SWAP70 TFPI NADK SCARF1 LGALS9 ENTPD6 F11R GSR VEGFA TP53I3 ARL2BP DSCAM DNMBP ST6GAL1 NPPC PTPRR SNAP25 FAM171B NOS3 PLXDC2 SUSD5

Column: mmc1.xlsx-ST8-Unnamed_863
Genes (24): NIT2 CFP BCL2 LGALS9 APOC1 SUOX CD86 MANSC1 ARSA LMNB2 TGFBR3 PLIN1 IFNGR2 HRC FABP1 CD302 ENOX2 ACTA2 MYOC TXNDC15 TIGIT TGFB1 KLKB1 VEGFA

Column: mmc1.xlsx-ST8-Unnamed_864
Genes (25): DKK4 NOTCH1 SERPINI1 DLK1 CD86 CCL8 PTPRZ1 TIMM10 PTP4A3 RCC1 NXPH1 CPM TFRC GBP1 COL1A1 MCAM MB EPS8L2 APOC1 RASSF2 NCS1 IL1R2 VASN PODXL MME

Column: mmc1.xlsx-ST8-Unnamed_865
Genes (23): FOLR2 DTYMK QDPR SGSH AGRN MAMDC4 TPR LTBP2 L1CAM SMNDC1 TP53I3 GALNT7 DLK1 TAX1BP1 C5 PLAU HEPH PTP4A3 CTHRC1 CD209 RFC4 RETN MOG

Column: mmc1.xlsx-ST8-Unnamed_866
Genes (23): F10 THBD LILRB2 GRPEL1 RASSF2 AAMDC VNN2 WFDC1 RFC4 CD209 SPTLC1 SFRP1 RNASET2 ADA RGMB SIGLEC9 IFNLR1 NID1 RARRES1 TIMP4 PLXDC2 PVR KRT18

Column: mmc1.xlsx-ST8-Unnamed_867
Genes (23): ITIH4 CD302 DSCAM EFNA1 F2R KIAA0319 SERPINI1 PTK7 ADA CEBPB ISM1 WWP2 SGSH CYTL1 ST6GAL1 PEAR1 TPR LCP1 ARSB QDPR TNFRSF12A AGT SELPLG

Column: mmc1.xlsx-ST8-Unnamed_868
Genes (23): EPS8L2 CFP AGT ENO3 MANSC1 MEGF10 SPTLC1 CPQ BID AAMDC RNASE6 GFAP IDUA QPCT MAMDC4 PCDH1 S100A11 CD109 CD38 PLA2G15 VMO1 CEBPB CD70

Column: mmc1.xlsx-ST8-Unnamed_869
Genes (24): CEBPA CD109 NFASC AFM FOXJ3 GCHFR SERPINB8 NRCAM CXCL10 IGF2R SELP MDK ADAM23 NXPH1 GIMAP7 HNMT CNTN4 KLF4 LILRA5 NFKBIE ENO3 IL1R2 NID1 PIK3IP1

Column: mmc1.xlsx-ST8-Unnamed_870
Genes (24): CPB1 PEAR1 BTN2A1 TNXB TNFSF13B PTPRR RBP5 BMP6 LY96 FLT3LG THBD UPB1 JAM2 KLF4 SMNDC1 KRT5 CLEC14A ECE1 GUSB RGMB ITGA2 ADH1B NOTCH1 TIMD4

Column: mmc1.xlsx-ST8-Unnamed_871
Genes (24): SCPEP1 TNFSF13B TGFBI CA12 GHR SNRPB2 SEMA4D KRT18 CTRB1 ADAM23 IL6R CTHRC1 CCL25 VEGFC C5 TF CCL27 BAIAP2 CA5A LEO1 USP28 PROS1 GSR ACTA2

Column: mmc1.xlsx-ST8-Unnamed_872
Genes (24): SYT1 NOS3 RGMB ECHDC3 PTGR1 CA12 IL10RB HSPA1A IL18R1 ACY1 MSR1 ERMAP FGFBP3 CPB2 CD302 PTK7 FCRL1 NRP2 CLEC4A CPXM2 DKK4 MANSC1 BCAM REG1A

Column: mmc1.xlsx-ST8-Unnamed_873
Genes (22): FOXJ3 FSTL3 BAMBI MOG PKD2 NHERF2 SEMA4C FNTA CHLSN PDGFRA TNFRSF11B CHMP6 PAMR1 EPS8L2 VSIG2 NOS3 F10 CSF3 IDUA TP53 CX3CL1 SMNDC1

Column: mmc1.xlsx-ST8-Unnamed_874
Genes (23): TFF3 GSTA1 ENTPD6 RBP7 ACE BTN2A1 SDC1 EGFLAM TGFBR3 GUSB LGALS4 KRT5 CLSTN3 DAG1 C5 RNASE6 NFKBIE COL6A3 PTPRB ANG LETM1 IFNLR1 NACC1

Column: mmc1.xlsx-ST8-Unnamed_875
Genes (23): CD36 FAM171B KRT18 JAM2 TEK DRAXIN IL10RB TFRC SEMA4D TNXB F11R BMPER HNMT TGFBR3 IGSF21 RET CCND2 CCL21 IL6R PAG1 OSMR C5 PGF

Column: mmc1.xlsx-ST8-Unnamed_876
Genes (23): WFDC2 IL10RB PHYKPL SEMA3F IL17D IFNGR2 HHEX USP28 PLG CRELD2 EFNA1 ERBB2 RBP5 ARSA REG1B CLEC11A SCG2 PLAU NXPH3 NRP2 BCL2 ECM1 PDCD5

Column: mmc1.xlsx-ST8-Unnamed_877
Genes (24): IL32 IDUA F10 B4GALT1 PTPRZ1 CSF3R CRELD2 COL1A1 ZHX2 GFRA1 ITGAL ASGR1 TGFBR2 DMD TF BCAM FAM20A TIMP4 TREML2 BTN3A2 BOLA1 ZBTB17 PTPRS ALDH1A1

Column: mmc1.xlsx-ST8-Unnamed_878
Genes (23): MSR1 ITPR1 OSCAR NUDT5 EFNA1 PGF EGFR BCL2L11 ADAMTSL4 SYAP1 NXPH3 SCN4B GIMAP7 NFKBIE TFRC FOLR2 GRP PKD2 KDR FSTL3 RASSF2 CD40 COLEC12

Column: mmc1.xlsx-ST8-Unnamed_879
Genes (23): LCP1 HNRNPUL1 NT5E LBR CFP BAMBI BLNK ENPP2 TNXB TP53I3 ANGPT2 GRPEL1 CALB2 EFNA4 SPTLC1 THOP1 SART1 PGF LTBP3 SCG3 LY96 CXCL16 NDUFA5

Column: mmc1.xlsx-ST8-Unnamed_880
Genes (24): PDGFRA FCAR BCL2 TRIAP1 EGFR S100A11 CRIM1 LCP1 IL1R2 THBD LY96 APOM CLSTN3 CNDP1 IL3RA PTPRB TNFAIP2 CAPG USP28 RELT SCLY LETM1 TREM2 PRELP

Column: mmc1.xlsx-ST8-Unnamed_881
Genes (25): CDH3 RET MANSC1 FGFR4 HSDL2 CHI3L1 SERPINB8 DTX3 IGSF8 TNFRSF12A NPL TXNDC15 LGALS8 MAPK9 RASSF2 SDC1 SERPINI1 CSF3R PLIN3 CFP SNRPB2 EFHD1 S100A11 VTI1A ITIH1

Column: mmc1.xlsx-ST8-Unnamed_882
Genes (25): IGSF21 TEK GFER SERPINB8 SERPINI1 PHYKPL CLEC3B SOX9 TNFRSF12A IL1R2 DNER PALM PODXL2 SGSH PKD2 GHR BMP6 WFDC2 CSPG4 SCARF1 MAMDC4 EPHB4 ACVRL1 LRRFIP1 GSTA1

Column: mmc1.xlsx-ST8-Unnamed_883
Genes (24): QSOX1 IL18 THPO THBD IL17D PTS ORM1 BTN3A2 PTN VEGFA SPTLC1 ERBB3 PAMR1 IL15RA KRT18 MAMDC4 PTPRF PTGDS BPIFB2 KLRK1 SCPEP1 IGSF3 NID1 ADH4

Column: mmc1.xlsx-ST8-Unnamed_884
Genes (25): MERTK SNX15 VAT1 SCN4B WDR46 ITGA5 PEAR1 NID1 ERMAP IGSF9 ITGAL REG3A CD40 MDH1 CHMP6 FURIN HEG1 RNASE6 DSCAM FTCD ADA SEMA3F IFI30 TNFRSF12A ZHX2

Column: mmc1.xlsx-ST8-Unnamed_885
Genes (25): RECK RBP7 PDCD5 THOP1 APOM PEAR1 CHMP6 CYB5R2 APOL1 IGF2R NT5E TLR1 ITGA5 PLA2G15 SMOC1 FUOM A1BG STAB2 PHYKPL NUDT5 CEBPB TNFRSF10B MEGF9 LETM1 MANSC1

Column: mmc1.xlsx-ST8-Unnamed_886
Genes (25): PI16 PLA2G15 COLEC12 ENO3 NXPH1 TNFRSF10A ADAM23 JAM2 GOT1 ALDH5A1 GHR DRAXIN IGF2R ZHX2 CFH TNFRSF1B SART1 LIFR GBP1 CD22 MAPK9 MAP2 CHI3L1 RBP7 CRIM1

Column: mmc1.xlsx-ST8-Unnamed_887
Genes (24): PAMR1 SART1 IGFBP6 HHEX NPL BAG4 MARCO GALNT10 PTPRK MAMDC2 COL5A1 PREB CAPG AMOTL2 DPT ADAMTSL4 IDUA SIL1 CANT1 NPY SMNDC1 KLF4 SERPINF2 ACY1

Column: mmc1.xlsx-ST8-Unnamed_888
Genes (25): CLEC3B JAM2 PLIN3 CLSTN2 FGFR4 CAPG PTK7 TXNRD1 ITGB6 TNFSF13B GALNT7 NADK HMOX2 LCAT SCARA5 PLXNB2 ACY1 NFKBIE ERN1 ZBTB17 HHEX PCDH9 SCARF1 RNASE6 GUSB

Column: mmc1.xlsx-ST8-Unnamed_889
Genes (25): IDUA JAM3 IFNGR1 TYRO3 ZBTB17 CD86 CES2 DCN ERBB2 APOC1 CFI SCRG1 PODXL2 SYAP1 ASAH1 PON2 ACVRL1 PLXNB3 PLIN3 PTPRF DBN1 CA12 IL6R CLEC1A USP28

Column: mmc1.xlsx-ST8-Unnamed_890
Genes (24): SETMAR PODXL2 NOMO1 SYAP1 IL6ST FLRT2 APOM ORM1 SOX9 HNRNPUL1 CALCB BCAM IFI30 PLXDC2 QSOX1 GUSB ITGA5 CBLN4 GRHPR NOS3 RFC4 MB CD83 NFKBIE

Column: mmc1.xlsx-ST8-Unnamed_891
Genes (24): VAT1 TPR TNFRSF1A IL6R BLNK TNFRSF10B HEG1 RGMA TNFAIP2 IL15RA IGF2R PTPRK HNRNPUL1 GPRC5C SBSN SLITRK2 QSOX1 EFEMP1 LDLR TNXB LMNB1 PDGFC SMAD5 FCGR2B

Column: mmc1.xlsx-ST8-Unnamed_892
Genes (24): VMO1 PKD2 VEGFC APOL1 TCN2 NRP2 JAM2 SERPINF2 TNFRSF1B VSNL1 LGMN SCARB2 TGFBR3 ENO3 SCARF1 DNM3 TACSTD2 A1BG USP28 TNFAIP2 METAP2 BLMH CCDC80 CDH3

Column: mmc1.xlsx-ST8-Unnamed_893
Genes (24): CD99L2 SERPINB9 DNER HRG C1S CNDP1 MATN2 CA12 MAP2 RECK BCAM GLOD4 VEGFA GPR158 CRELD2 MCAM FOXJ3 GFRA1 GALNT10 CSF1R GCHFR CDH3 GPNMB DPT

Column: mmc1.xlsx-ST8-Unnamed_894
Genes (24): DNER FSTL3 CDH5 ITGA2 PLAU LGMN MASP1 SIL1 LETM1 IL4R CHRDL1 LRG1 ERN1 ERBB2 IL18 COLEC12 PGLYRP1 KCTD5 KRT5 CSPG4 TFF3 PI16 LCAT PKD2

Column: mmc1.xlsx-ST8-Unnamed_895
Genes (23): CHI3L1 SEMA4D FTCD ADM FCGR2A ITGB5 NOS1 HS6ST1 IL18 TYRO3 CD40 VAT1 WDR46 IGFBP4 TIMP4 PBLD C1QTNF1 DLK1 SCARA5 CANT1 SNED1 SEMA4C CNDP1

Column: mmc1.xlsx-ST8-Unnamed_896
Genes (23): RFC4 INPP1 CD34 TXNDC15 ITGAL VWF ADAMTS1 SERPINA5 CLEC4M PXN WDR46 ECM1 TGFBR3 CD83 IL13RA1 FUOM PTPRB RELT CSPG4 MTUS1 NT5E CD274 GLOD4

Column: mmc1.xlsx-ST8-Unnamed_897
Genes (22): FUOM FGFR4 CD36 TFRC PAM RP2 IGF1R TNFSF10 RGMA LDLR CD40 SPP1 COL3A1 ANGPTL1 SEMA3F PHLDB1 APOL1 SERPINI1 TXNRD1 LETM1 AGRP CAPG

Column: mmc1.xlsx-ST8-Unnamed_898
Genes (22): CLEC4A PTPRN2 ASAH1 TP53I3 CEBPB VSNL1 PI3 PODXL2 CDA NT5E CHI3L1 NADK ENAH HEG1 TGFBR1 MAMDC4 F12 CXCL16 STX4 SMOC2 NAGPA LIFR

Column: mmc1.xlsx-ST8-Unnamed_899
Genes (22): SUMF2 SPRR3 PLAU MEGF9 SUGP1 PCDH9 NPY CA12 EPHA2 GFRA1 CD86 IL1R1 BCL2 NID1 SEL1L IL17D PGD FLT4 CBLN4 GPNMB MAMDC2 NPDC1

Column: mmc1.xlsx-ST8-Unnamed_900
Genes (22): BOLA1 MASP1 COCH CD276 MFGE8 PCDH9 MB RELT CASC3 LTBR IL6 DCN CFH NUDT5 PEAR1 COLEC12 DPY30 THBS2 DDT GPRC5C TACSTD2 EGFLAM

Column: mmc1.xlsx-ST8-Unnamed_901
Genes (22): RASSF2 NELL2 DCN DNM3 HRG ADAM23 CFD PBLD SOX9 RNASE1 HS6ST1 SLITRK2 WNT9A CLEC12A SART1 TFF3 PDGFC FAM171B COMMD1 TNFRSF21 COL15A1 OGN

Column: mmc1.xlsx-ST8-Unnamed_902
Genes (23): CD58 CD248 BLOC1S3 TCTN3 SGSH LEP IL4R CD274 ACY1 KLRD1 SELPLG VMO1 CST3 CAPG IFNGR2 CTSC SERPINF2 TCN2 SOX9 IL15RA SBSN CXCL16 PTH1R

Column: mmc1.xlsx-ST8-Unnamed_903
Genes (23): SEMA4C PTPRZ1 VMO1 PLIN3 LRG1 ITGA2 GLB1 RNASE4 LAYN CELSR2 CANT1 IL15RA DDAH1 FNTA SUSD5 CSF1R SPTLC1 MERTK CLMP TNFSF10 VNN1 CALB1 ITGB5

Column: mmc1.xlsx-ST8-Unnamed_904
Genes (23): TREM2 PRRT3 ENG BLMH NOTCH2 NOS1 VWF PODXL2 SELP GUSB TGFBR3 GCHFR PLA2G2A PTPRN2 TNFRSF14 MEGF9 SERPINF1 TXNRD1 KCTD5 RELT AXL LTBP2 MERTK

Column: mmc1.xlsx-ST8-Unnamed_905
Genes (23): CD99L2 QSOX1 C1RL RECK MANSC1 MFGE8 HRC PVR SERPING1 C1QTNF1 CTSO SERPINI1 FGFR4 ITGA2 IL6R PXN VAT1 BLMH SPP1 SCARF2 SUSD1 CD36 ASAH1

Column: mmc1.xlsx-ST8-Unnamed_906
Genes (23): CD58 MCAM LRRC25 SNED1 RECK COL18A1 TGFBR1 TNFRSF19 NRP2 HAVCR2 COL3A1 KIAA0319 PXN SMNDC1 ACVRL1 CD34 CAMKK1 CFI TK1 KLRF1 PTP4A3 GPRC5C MAMDC4

Column: mmc1.xlsx-ST8-Unnamed_907
Genes (23): CFD AMBP PI3 SNCG SNED1 IL1R1 KRT18 ORM1 ANPEP ADAM23 WARS1 APOL1 BAIAP2 TNFSF8 GFRA2 LPCAT2 LAYN CLEC4A CRELD2 SIGLEC9 VWF CKAP4 MEGF10

Column: mmc1.xlsx-ST8-Unnamed_908
Genes (21): BST2 ACY1 PLAU RNASE4 C2 EPHA1 LRP1 OSCAR CXCL17 CLEC4A APOL1 SEMA7A FGFBP3 MAP2 NOTCH2 PHLDB1 ATRN ENPP2 IL6 PTK7 ADAMTS1

Column: mmc1.xlsx-ST8-Unnamed_909
Genes (22): SUMF2 COQ7 CD55 PRTG CFH CLEC10A HSPG2 FNTA GIMAP7 CTSO MAD1L1 VWA1 NELL2 SIL1 FGFBP3 IDUA BLNK QDPR CDA MPO DGKA DHPS

Column: mmc1.xlsx-ST8-Unnamed_910
Genes (22): NFKBIE RARRES1 ENAH SERPINF1 LGMN PBLD FABP5 GUSB BLOC1S3 LY96 SIL1 TIMP4 ENTPD5 SUMF2 ITGAM HYAL1 TINAGL1 CREG1 VWA1 FLT4 FAM171B YAP1

Column: mmc1.xlsx-ST8-Unnamed_911
Genes (22): MAD1L1 GDNF CD101 IL6R TXNRD1 SNRPB2 CNDP1 POF1B HYAL1 IFNGR2 THBS2 CD99L2 GRP CALB1 TGFBR1 AGT ALCAM SPON2 EGFLAM FLRT2 PDGFRB CFI

Column: mmc1.xlsx-ST8-Unnamed_912
Genes (22): CSF3R CFB CD109 ENG S100P FBLN2 ASAH1 SIGLEC8 AMBP CDH2 RALY LTBP3 USP28 ABCA2 WNT9A CES1 LCAT PTPRZ1 FLRT2 SYT1 NRP2 FAM171B

Column: mmc1.xlsx-ST8-Unnamed_913
Genes (20): DTNB LTBP2 PDGFRA FCGR2B CSPG4 IL6 FBLN2 TNFRSF17 GPRC5C SIGLEC1 MDK CD200 SPINT2 HS6ST2 SUSD4 HRC IFNGR2 PDGFC SIGLEC8 C1R

Column: mmc1.xlsx-ST8-Unnamed_914
Genes (20): BLOC1S3 PDGFC ASS1 THPO PVR PBLD TNFRSF6B MAMDC4 LMNB2 PTP4A3 TCN2 DNM3 KLK6 CD248 DTNB TEK PRSS27 PTPRZ1 CCL21 PKD2

Column: mmc1.xlsx-ST8-Unnamed_915
Genes (18): IL1RN KCTD5 FST PDCD1 SERPINA7 DDAH1 CTBS KIAA0319 CD40 NID1 TCN2 PHYKPL BOC SIGLEC9 GPR158 ANGPT2 ADH1B LTBP2

Column: mmc1.xlsx-ST8-Unnamed_916
Genes (19): MEGF10 VNN1 OSCAR NT5E HRC F3 ADAMTSL4 GLOD4 AXL C1QTNF1 PVR REG1A KCTD5 NFYA QDPR IL4R ACY1 GGH CD38

Column: mmc1.xlsx-ST8-Unnamed_917
Genes (19): PPL TXNRD1 C1QTNF1 LIFR CD34 CHI3L1 SCARF2 PTP4A3 GIMAP7 VSIG2 KIAA0319 PPP3R1 SAFB2 IL6R ITGB5 AGT THBS4 LILRA5 APOM

Column: mmc1.xlsx-ST8-Unnamed_918
Genes (19): NOTCH1 FAS NRP2 PTPRK SNCG VWF NPY DAG1 QDPR ADAMTS4 CD34 LY96 MEGF10 IL4R B3GNT7 GFRA2 IL17D UBE2L6 PILRB

Column: mmc1.xlsx-ST8-Unnamed_919
Genes (18): SPINT2 PCDH9 EPHA4 RARRES1 NXPH3 CD40 SPP1 LYVE1 IGFBP3 NUDT5 CD109 F11R CDA ITGB5 CTHRC1 MAP2K1 SCARF1 SNRPB2

Column: mmc1.xlsx-ST8-Unnamed_920
Genes (19): NT5E TGFBR1 SUSD2 VEGFA GIMAP7 PKD1 GSR CCL21 CD79B DCN SYT1 ARSA BCAT1 VWF ITGAM SART1 AGT MDK SPINT1

Column: mmc1.xlsx-ST8-Unnamed_921
Genes (18): APOC1 PRSS27 CD302 SEZ6L2 IL1R1 PDGFRA LY96 CAPG COL1A1 BECN1 SEMA7A SCLY CRELD2 SOX9 MDK FLT4 CA4 CGREF1

Column: mmc1.xlsx-ST8-Unnamed_922
Genes (20): VSIG2 ADH1B PLIN3 FOLR2 ITGB2 CNTN3 THBS2 LIFR SPP1 ABCA2 RFC4 CD248 IL15RA SYT1 OSCAR PHYKPL EPS8L2 INHBB IL6 GADD45GIP1

Column: mmc1.xlsx-ST8-Unnamed_923
Genes (20): ITGBL1 PODXL2 DDAH1 FABP5 NELL2 PRKAB1 VSIG4 GRPEL1 REG1A BLMH ADA THBS4 MERTK LECT2 ZHX2 BTN2A1 CDHR2 PDGFRA WNT9A ITGB2

Column: mmc1.xlsx-ST8-Unnamed_924
Genes (20): AXL ADAMTSL4 CD163 VSIG2 PPP3R1 ADAMTS4 IL1R1 LCP1 IL10RB BLOC1S3 QSOX1 CEBPB DAG1 SNAPIN POLR2F HS6ST2 VSIG4 BLMH RECK TEK

Column: mmc1.xlsx-ST8-Unnamed_925
Genes (20): CEACAM8 PI16 PCOLCE F11R F10 CD248 EPHA4 PHYKPL CALB1 POLR2F NDUFA5 CAMKK1 RECK DAG1 VWC2 SERPINB8 STX8 B3GNT7 SCARF2 ENO3

Column: mmc1.xlsx-ST8-Unnamed_926
Genes (19): FSTL1 SNED1 KLF4 ROBO2 VWC2 F11R JAM3 SAA4 ZHX2 LRRC25 APOL1 CLEC4G BLNK DDAH1 BMP6 TGFBR2 BCL2L15 ENG PI16

Column: mmc1.xlsx-ST8-Unnamed_927
Genes (20): IGFBP3 ADAMTSL4 CLEC4G SCPEP1 PGF CRLF1 ARSA AXL APBB1IP CSF3R CD160 SNED1 C19orf12 LAMB1 ADAMTS1 SULT2A1 APOM TNFSF13B HRC MAP2

Column: mmc1.xlsx-ST8-Unnamed_928
Genes (19): CSPG4 APOM LILRB1 MAD1L1 CA12 FAM20A PTP4A3 SCARF2 RNF149 ERMAP PLAT SIL1 COL1A1 ANGPTL1 CRLF1 MME MAPK9 SEZ6L2 CHAD

Column: mmc1.xlsx-ST8-Unnamed_929
Genes (18): ENAH SCARF1 CHGB INHBB ABCA2 GIMAP8 PCSK9 FLRT2 FOLR2 PTP4A3 KLK13 GFRA3 DDT MAPK9 QDPR TFPI LRRC25 CHMP6

Column: mmc1.xlsx-ST8-Unnamed_930
Genes (19): ACE2 SNCG AGT EGFR SUGP1 ESAM REG4 TCOF1 RBP7 SIGLEC9 GRPEL1 NOS3 MEPE CSTB PTPRK MVK CREG1 VEGFA SERPINB8

Column: mmc1.xlsx-ST8-Unnamed_931
Genes (19): IL16 THPO LRP1 CD163 TNFSF13 LCP1 PILRB THBD BMP6 COCH CASC3 CLGN KLK7 PRKRA IGFBP3 SCARF1 SBSN TGFA FGFBP2

Column: mmc1.xlsx-ST8-Unnamed_932
Genes (18): VEGFA RFC4 FABP4 ITGAM ANXA1 PCOLCE HHEX PDGFC TNFRSF12A GGH SERPINB8 SFRP4 CD40 FUS CD109 QDPR CD200 SEMA4C

Column: mmc1.xlsx-ST8-Unnamed_933
Genes (20): EPHA4 GNPDA2 PTPRM PBLD GM2A CD93 ZBTB17 INPP5D MDK TGFBR3 SCRG1 ART3 ADA ICAM1 BMP6 SCLY SEZ6L2 CSF1R APOC1 TCN2

Column: mmc1.xlsx-ST8-Unnamed_934
Genes (19): ROBO2 RFC4 ITGA5 KCTD5 NEDD9 ABCA2 DUSP13B CD36 SORBS1 SCPEP1 CEBPB SYAP1 ADH1B CSF1R ICAM1 LMOD1 FSTL1 MDK PILRA

Column: mmc1.xlsx-ST8-Unnamed_935
Genes (20): ERMAP TCOF1 CCL27 PLAU SOX9 LAMB1 GGT5 FCN1 IGF2R ADA C1QTNF1 INHBB GPRC5C ENO3 LMOD1 HNRNPUL1 CXADR FCAMR TSPYL1 STC1

Column: mmc1.xlsx-ST8-Unnamed_936
Genes (19): VSIG10 PTPRS IGFBP6 KLF4 CHMP6 TNFAIP2 CEBPB LAMA4 KCTD5 STC1 PLAT CD34 ITGBL1 IL4R KHK TNFRSF4 IL15RA REG1A FST

Column: mmc1.xlsx-ST8-Unnamed_937
Genes (18): IFNAR1 ADAMTS4 ABL1 SEMA7A TIMP4 NPPC GFRA2 ERP44 ENO3 TNFSF13B DPT CD163 SEZ6L MERTK CDH3 C1QTNF1 VSIG2 RBP7

Column: mmc1.xlsx-ST8-Unnamed_938
Genes (19): KLF4 CHGB CD34 PLIN1 DNER CDHR5 LAMA4 ASPN CDA PCOLCE CLGN AP3S2 DAG1 HHEX SPP1 TREM2 ROBO2 ERBB2 CA12

Column: mmc1.xlsx-ST8-Unnamed_939
Genes (20): DHPS SPINT1 VASN COL1A1 NPPC GFRA2 FBP1 ANGPTL4 SCARA5 NOS3 ZBTB17 ADAMTS1 APBB1IP DRAXIN C3 TNFSF13B IL18 ENTPD2 SERPINI1 PTPRM

Column: mmc1.xlsx-ST8-Unnamed_940
Genes (20): PROS1 CA4 F11R CDA CD93 SEMA4C PLIN1 CA12 NAGK WDR46 HHEX MAMDC4 BCAT1 FOLR2 CD27 DDR1 VIT HNRNPUL1 TGFBR1 ANGPTL1

Column: mmc1.xlsx-ST8-Unnamed_941
Genes (19): TGFBR3 PILRA DDT NID1 ZBTB17 ARSA CDNF COQ7 PRSS53 SHISA5 FLT4 BNIP3L INHBB FUOM CD300E CES1 LCP1 DCTPP1 SWAP70

Column: mmc1.xlsx-ST8-Unnamed_942
Genes (20): PSIP1 BMP6 PEAR1 TGFB1 IL1R1 CD22 FSTL1 HEPH GGT5 VASN MZB1 TNFRSF1A NOS3 WNT9A SYAP1 THBS2 CD163 MCAM COL1A1 HMOX2

Column: mmc1.xlsx-ST8-Unnamed_943
Genes (19): FOLR2 PCOLCE MAD1L1 SLAMF6 RNASET2 KHK HSPA2 PLA2G15 VIT ASGR1 TNFRSF4 DDAH1 PODXL HNRNPUL1 PLAU WNT9A SERPINA1 IL6 SEMA4C

Column: mmc1.xlsx-ST8-Unnamed_944
Genes (20): ITIH4 CD27 SORD ANGPTL2 GRPEL1 SFRP1 TIMP4 NADK LCN2 TNFAIP2 LAMB1 FCER2 C1S PREB ATP6AP2 TGFBR3 HEPH BLOC1S3 CD248 KYNU

Column: mmc1.xlsx-ST8-Unnamed_945
Genes (20): ADAM23 BAG4 DPP4 GLIPR1 SEZ6L DCTPP1 QPCT DDAH1 SPOCK1 RNASET2 MB IL18 LCP1 GRP FSTL3 MIA CD48 CDH3 MCAM HRC

Column: mmc1.xlsx-ST8-Unnamed_946
Genes (20): LGALS3BP ACY1 QPCT CD14 MME SLITRK2 ADM HHEX DNER PLAU CHGB SCARF2 CLEC7A LTBP3 ADAM22 COCH FSTL1 AXL WDR46 S100A11

Column: mmc1.xlsx-ST8-Unnamed_947
Genes (20): SERPINB8 GZMA QDPR EFNA4 CES2 SERPINI1 SCARF2 ACE2 IL18 OGFR EGLN1 PTPRS ERI1 LGALS3BP LRRC25 CEACAM19 NFASC LAMB1 VMO1 SFRP4

Column: mmc1.xlsx-ST8-Unnamed_948
Genes (19): SNCG BMP6 SEZ6L GPD1 FGFBP2 MZB1 FNTA WDR46 SWAP70 MOCS2 TIMP4 FUOM CLEC14A MAMDC4 NFASC GCHFR RARRES1 CD93 FAM3C

Column: mmc1.xlsx-ST8-Unnamed_949
Genes (20): AGT BMPER SLAMF6 LRPAP1 MB PXN CLEC14A FUOM PILRA CHGB SUSD5 TGFB1 PDGFC SCPEP1 GPKOW LSP1 IGFBP3 NID1 PRCP GUSB

Column: mmc1.xlsx-ST8-Unnamed_950
Genes (19): TREM2 PLA2G7 FGFR2 PILRB IL6R ITGAV WDR46 L1CAM PRSS22 ERMAP ITGAM CD22 TGFBI PEAR1 NIT2 PALM CLEC10A TCN2 COL3A1

Column: mmc1.xlsx-ST8-Unnamed_951
Genes (19): TNFRSF11B SELPLG NRP2 ERBB3 SERPINI1 SIAE CSF1R CD7 PLA2G15 CHMP6 DTYMK TPK1 ITGAM LRIG3 CD109 SEZ6L2 AHNAK2 CLEC4A SFRP4

Column: mmc1.xlsx-ST8-Unnamed_952
Genes (18): IMMT RBFOX3 ART3 SEZ6L2 CRELD2 FGFBP3 ABCA2 FUOM CXADR CD93 MAMDC4 PREB SFRP1 GCHFR ISM1 NPTXR IGF1R RBP7

Column: mmc1.xlsx-ST8-Unnamed_953
Genes (19): SUMF2 OSCAR CLGN ADAM23 NTRK2 ANGPTL2 APOH CD22 ADAMTS4 C1QTNF1 NADK DPP4 PILRA SMAD5 ABCA2 MDK NID1 PCDH1 PXN

Column: mmc1.xlsx-ST8-Unnamed_954
Genes (19): CD14 HHEX SIAE CLEC4A GFRA2 BLNK GLIPR1 ACY1 TCOF1 MB FAM171B PEAR1 CCL11 ARSB GGT5 EPHA4 EPHB6 ANG SEMA3F

Column: mmc1.xlsx-ST8-Unnamed_955
Genes (19): CEACAM1 ROBO2 FCN2 ZBTB17 CDA IFNGR2 ANGPTL2 OSMR SLITRK2 CD86 LGMN CPQ PLA2G15 IFNAR1 A1BG CYTL1 FNTA FCN1 PEPD

Column: mmc1.xlsx-ST8-Unnamed_956
Genes (19): PREB CNDP1 PTPRZ1 GLIPR1 ADAM22 FLT3LG LILRB2 TNFRSF6B NAGPA MB GFAP CX3CL1 HNMT SIGLEC10 GUSB REG1A SYAP1 SCG2 FAM3B

Column: mmc1.xlsx-ST8-Unnamed_957
Genes (19): ASPN VSIG2 EGFLAM SPINT1 HNRNPUL1 IFNAR1 GFRA1 CSF3R GGH RTN4R LTBP2 APBB1IP NRCAM IL33R VMO1 RETN IL6R ADAM23 ELN

Column: mmc1.xlsx-ST8-Unnamed_958
Genes (19): BCAT1 GPR37 ACY1 PVR LEO1 CSPG4 STC2 ADAM22 LILRB1 THBS4 B4GALT1 GP1BA COLEC12 CEACAM19 GCHFR NRP2 TNFAIP2 IFNGR2 ENTPD2

Column: mmc1.xlsx-ST8-Unnamed_959
Genes (19): LTBP2 F11R LILRB2 KDR CES2 COL15A1 THBS2 CRELD2 BAMBI MPRIP INHBB ANGPTL4 CDH3 DDR1 KIAA0319 CD40 SELE ADAMTS4 ITGA2

Column: mmc1.xlsx-ST8-Unnamed_960
Genes (19): PXN DNER PTPRR SWAP70 PTGR1 HS6ST2 MEGF10 FNTA RTBDN CEACAM19 ACVRL1 ENPP2 CD79B OSCAR ARSA MEPE CLSTN3 SELPLG SCLY

Column: mmc1.xlsx-ST8-Unnamed_961
Genes (18): COL3A1 FOLR2 SWAP70 CD163 ACTA2 ITGB1 RNASE4 BLNK BTN3A2 GUSB ENPP2 IL18 SIGLEC10 GIMAP7 CD248 NPY TGFB1 CSF3

Column: mmc1.xlsx-ST8-Unnamed_962
Genes (19): PCOLCE PCDH9 GIMAP7 LCP1 APBB1IP WDR46 NACC1 LGMN IL6R ADAM9 TGFB1 MEGF9 LCN2 LY96 MOG CALB2 CLEC4A BAIAP2 AHNAK2

Column: mmc1.xlsx-ST8-Unnamed_963
Genes (19): NRP2 RARRES2 CFH CNDP1 GDF15 DCN CLEC4A SCARF2 SERPINB8 LY96 PTPRM SFRP1 L1CAM SNRPB2 GGT1 FGFBP3 PAG1 EGLN1 CA4

Column: mmc1.xlsx-ST8-Unnamed_964
Genes (18): CSF3R NPL GFAP YAP1 AHNAK2 BMP6 LRRC25 DSC2 SOX9 FGF12 SYT1 CRELD2 FSTL1 SUMF2 LRIG3 REG1B FUOM PDGFRA

Column: mmc1.xlsx-ST8-Unnamed_965
Genes (20): SFRP1 IL15RA CLEC3B LTBP2 PDGFRA CSPG4 NRCAM ICAM2 IGFBP7 LAMB1 FUS CFD CD22 ISM1 PRELP SDC1 SNCG OSCAR FAM171B LILRB1

Column: mmc1.xlsx-ST8-Unnamed_966
Genes (18): GPR37 GPKOW BLNK PRELP PTPRF IFNGR2 INHBB EPHB6 TEK PLAT GFAP SERPINF2 CD40 BCL2L11 HSPB6 PVR GNPDA2 BLMH

Column: mmc1.xlsx-ST8-Unnamed_967
Genes (20): OGFR NRCAM SCLY SEZ6L LBR EPHB4 IFI30 LGMN HSPB6 NADK IGFBP3 PLAT PHYKPL RECK HNMT HSPG2 PTPRZ1 IGSF9 SIRPB1 ERMAP

Column: mmc1.xlsx-ST8-Unnamed_968
Genes (18): ZHX2 GPR37 CHGB SEMA6C SELE LTBP2 EFHD1 TREML2 IGSF3 CHMP6 CD86 PI16 ITGAM LIFR SERPINF1 CNDP1 TNFRSF10B RBP5

Column: mmc1.xlsx-ST8-Unnamed_969
Genes (20): GPD1 EPHB4 TNFRSF1B LY96 NPY LCAT ADAMTSL4 TF TNFSF13 CD300A SELE NDUFA5 VTI1A C3 SEZ6L2 BAG4 CSF3R SNED1 PVR MB

Column: mmc1.xlsx-ST8-Unnamed_970
Genes (18): CSPG4 PILRA APOM SNRPB2 GALNT10 PHOSPHO1 ELN C4BPB DLL1 LSP1 KIAA0319 CD244 PCDH9 CD93 CLGN WARS1 GC SLITRK2

Column: mmc1.xlsx-ST8-Unnamed_971
Genes (18): HHEX JAM3 ERN1 IGSF3 SELPLG IGFBPL1 CD40 MSR1 PTS ACTA2 KLRK1 FGFR2 PTPRR ADAMTS1 MEGF10 SCARF1 TGFA DCN

Column: mmc1.xlsx-ST8-Unnamed_972
Genes (19): SNAP25 CD300A ZHX2 SOX9 ANGPTL1 SETMAR SCLY VEGFA APOM GGH CD83 ZBTB17 GGT5 NXPH3 ACTA2 MOG VMO1 GLIPR1 CLSTN3

Column: mmc1.xlsx-ST8-Unnamed_973
Genes (19): APOC1 SNX15 GCHFR COQ7 TNFRSF4 IL15RA SYAP1 DLL1 RET LIFR LDLR MOG GGT1 GIMAP7 MAPK9 EFEMP1 NDUFA5 IFNAR1 ADAMTS4

Column: mmc1.xlsx-ST8-Unnamed_974
Genes (19): BLMH LY96 GGT1 SCARF1 IGFBPL1 JAM3 ITGA2 EPHA4 SUOX GPNMB CCDC80 LRIG3 ASPN BTN3A2 RFC4 ENAH NPY HNRNPUL1 ANGPTL2

Column: mmc1.xlsx-ST8-Unnamed_975
Genes (19): CEACAM19 PLAUR CYB5R2 SCN4B SIGLEC8 APOC1 ITGAV PCDH9 SETMAR CD79B ADA CD274 SNRPB2 NOS1 RECK GLIPR1 BNIP3L ISM1 APOM

Column: mmc1.xlsx-ST8-Unnamed_976
Genes (19): LRIG3 COCH SWAP70 DCN PI16 TNFSF10 PXN SIGLEC10 CEBPB THOP1 SYT1 FOLR1 PCDH1 MAPK9 ATP6AP2 EFEMP1 ADAM22 MATN2 RFC4

Column: mmc1.xlsx-ST8-Unnamed_977
Genes (19): ISM1 CA4 SEL1L GBP1 ADA CHRDL1 ADAM9 FGFBP2 SNED1 VEGFA CDH1 EPHB6 CLEC4A SOX9 TNFAIP2 PHYKPL CCDC80 AHNAK2 ENO3

Column: mmc1.xlsx-ST8-Unnamed_978
Genes (19): BLMH KLF4 LILRB1 PCDH1 ADAM8 CEACAM19 ENO3 AMIGO2 CYTL1 COL5A1 PDGFC WARS1 KIF1C LRP11 IL18 SUMF2 PLAUR ZHX2 TF

Column: mmc1.xlsx-ST8-Unnamed_979
Genes (19): TNFSF13B CRIM1 ELN PGLYRP1 EGFLAM RECK MATN2 HNMT WDR46 KLF4 ROR1 HIP1R SWAP70 ADAMTSL4 TCN2 IGFBP4 ADAMTS1 GFAP PLXNB3

Column: mmc1.xlsx-ST8-Unnamed_980
Genes (19): MSR1 TF FAM171B CA12 CHRDL1 CXADR OGFR CDON FUOM ANGPTL1 INHBB PI16 APOC1 VGF FABP3 TNFSF13B APOM TGFB1 ACY3

Column: mmc1.xlsx-ST8-Unnamed_981
Genes (18): SNED1 RET TPP1 CLEC3B HSPA2 IFNGR2 LSP1 KCTD5 DDT OGN LRP11 PLXDC2 L1CAM CTSS RFC4 ENAH ELN SCARF1

Column: mmc1.xlsx-ST8-Unnamed_982
Genes (18): MAD1L1 LILRB4 CD58 C1QTNF1 AHNAK2 IGFBP4 ADAMTS1 NOS3 MSR1 SEMA3G ENO3 MOG CHGB VEGFA PTPRZ1 EDN1 MYOC WFDC2

Column: mmc1.xlsx-ST8-Unnamed_983
Genes (19): PAM TFF3 CLSTN3 APOC1 SFRP1 BTN3A2 NADK CREG1 GGT1 KLF4 LTBP2 CD34 SEMA4C TNFSF13 LAYN CDON IFI30 ENAH TIMM10

Column: mmc1.xlsx-ST8-Unnamed_984
Genes (19): PDGFC SEMA4C CD14 SMOC2 CTSS COCH NOTCH2 MB C3 TNFSF13B PVR TGFBR3 LRIG3 KLK7 RET ADAM9 TNFRSF10B TPR GFRA2

Column: mmc1.xlsx-ST8-Unnamed_985
Genes (19): AAMDC RFC4 TCN2 CDA PDGFC TGFBR3 CD93 WFDC2 EDN1 AMIGO2 ISM1 NUCB2 CYTL1 RETN KIAA0319 EPHA2 DDT CD36 TNFRSF1B

Column: mmc1.xlsx-ST8-Unnamed_986
Genes (19): GFAP BTN3A2 ADA CSF1R TCN2 MCAM FGFR2 LTBR THBS2 GALNT10 CD36 PDIA3 F2R SMOC2 CD209 CRIM1 MEGF10 PCDH1 LILRA2

Column: mmc1.xlsx-ST8-Unnamed_987
Genes (18): HS6ST2 KCTD5 MCAM EPHB6 NRCAM ENPP2 CEBPB CTSO LBP NME3 GGT5 ERN1 ADAM9 LILRB2 EPHA2 CD4 PLAU VGF

Column: mmc1.xlsx-ST8-Unnamed_988
Genes (18): SELPLG PTPRF FOXJ3 TFF3 GIMAP7 CD248 TNFRSF4 PTPRS ANPEP CRIP2 PEPD C1QTNF1 PI3 CRIM1 LTBR ENO3 TYRO3 GPR37

Column: mmc1.xlsx-ST8-Unnamed_989
Genes (18): IFI30 PLAU LY96 SEMA4C CD34 TPK1 TIMP4 GCHFR CD83 SELE CD4 GRN KRT5 DDAH1 SOST VGF VWA1 KLF4

Column: mmc1.xlsx-ST8-Unnamed_990
Genes (18): SEMA4D TGFBR3 IFI30 AXL CRIP2 CELSR2 SNRPB2 PTPRR ULBP2 LDLR HYAL1 TNFRSF10B GRP BAIAP2 HNMT GFRA2 TNFSF13B PTPRS

Column: mmc1.xlsx-ST8-Unnamed_991
Genes (19): TNFRSF10B TNFRSF14 CA12 LTBP3 RBP5 DPY30 ANGPTL2 CDA IL12RB1 VSNL1 SUMF2 CBS PHLDB1 IL18BP ACTA2 TNFRSF1B SYT1 SCARF2 GRN

Column: mmc1.xlsx-ST8-Unnamed_992
Genes (19): NOS3 SUSD5 GPNMB ECM1 CD300LG TNFRSF1B TF CLEC12A MOG PDGFRA FLT4 LY9 SPON2 CX3CL1 SNCG CDA BTD TCTN3 GALNT10

Column: mmc1.xlsx-ST8-Unnamed_993
Genes (19): MCAM SEMA4C MSR1 ERN1 C1RL LTBP3 GGT1 DTNB CD72 CELSR2 IFNGR2 THBS2 TREM2 IGFBP3 MASP1 FLT4 TEK GALNT10 NHERF2

Column: mmc1.xlsx-ST8-Unnamed_994
Genes (19): COMP PHYKPL GLIPR1 TGFBR3 TXNDC15 NXPH3 TIMP2 THBS2 ITGAV PI3 HS6ST2 TNFRSF14 ERN1 ITGAM BAMBI HS6ST1 DMD SERPINA3 TYRO3

Column: mmc1.xlsx-ST8-Unnamed_995
Genes (19): CD36 ENPP2 LRIG3 SERPINI1 IL22RA1 CLSTN3 TNFRSF19 ADAM22 TIMP4 ZHX2 CD248 LDLR CD83 CD274 BTD SEZ6L2 TXNDC15 CTBS WNT9A

Column: mmc1.xlsx-ST8-Unnamed_996
Genes (18): C1RL LDLR MCAM HS6ST2 VSNL1 MAMDC4 ASPN CKAP4 DDAH1 ABCA2 LY96 F3 ADAMTSL4 TFRC DPY30 WFDC2 TNFSF10 ISM1

Column: mmc1.xlsx-ST8-Unnamed_997
Genes (19): VSNL1 PEAR1 CD248 EPHB6 SNRPB2 GPNMB ANGPTL4 AXL CLEC12A APOM NID1 PLAU FLT1 C2 BOLA1 BTN3A2 TCOF1 PTPRN2 SERPINA3

Column: mmc1.xlsx-ST8-Unnamed_998
Genes (19): PDGFRA LTBP3 EDA2R ADAMTS4 PEAR1 AMIGO2 SEL1L PLA2G15 HNMT CD274 PTPRS DDAH1 CEACAM19 PTPRK MIA RASSF2 CD55 TNFRSF19 GPNMB

Column: mmc1.xlsx-ST8-Unnamed_999
Genes (18): PHYKPL SGSH PPL SCARF1 CKAP4 RBP5 DDR1 TNFSF10 ACY1 AXL GDF15 ROBO2 TIMP4 TREM2 SCARF2 ADAM8 PLA2G15 TINAGL1

Column: mmc1.xlsx-ST8-Unnamed_1000
Genes (18): GRP TXNDC15 PREB C2 SWAP70 SCARF2 PTS IGFBP3 FAS TF SORCS2 APBB1IP CES2 VEGFA SPTLC1 ALCAM PTPRN2 CRIM1

Column: mmc1.xlsx-ST8-Unnamed_1001
Genes (18): JAM3 LYVE1 APOC1 FABP3 CA4 LTBP3 MAMDC4 FNTA CD55 SEL1L TGFB1 ELN SELP SNCG ACY1 ITGAM CFB NPL

Column: mmc1.xlsx-ST8-Unnamed_1002
Genes (18): IGFBP3 SEZ6L2 THY1 RFC4 MFGE8 NID1 APOM IL6R PTPRF LILRB1 AHNAK CD58 PODXL CES2 CLSTN3 MANSC1 CGREF1 TREM2

Column: mmc1.xlsx-ST8-Unnamed_1003
Genes (18): SMNDC1 ABCA2 ITGAM BTN3A2 NRP2 TXNDC15 ADA LAYN ITGB2 TINAGL1 MAPK9 L1CAM PEAR1 CD163 ADAM8 FNTA C1R GALNT10
